Paper: PMC6070774
Source: Rummagene, which extracts columns of genes from supplementary tables. Genes are given as human symbols even where the study used another organism, and not in the table's order.

Column: fphys-09-00997.nxml--Phenotype
Caption: Table **3**  Effects of MedDiet on the expression of co-stimulatory moleculesCD154CD80CD86HLA-DrCD40CD152CD1d
Genes (5): CTLA4, CD40LG, CD40, CD86, CD80
